Paper: PMC9575473
Gene lists read by software from the paper's tables and supplementary files (Rummagene). Names were converted to human gene symbols, whatever the organism studied; row order is not kept.

Column: 9891689.f1.docx-0-Interacted_partners
Caption: Table S1: the proteins interacted with C/EBPs and the functions  Click here for additional data file
Genes (44): ZNF738, FBXW7, LDOC1, SP1, FOXA3, SMARCD2, ATF5, PML, SUMO1, MAPK8, ZMYM2, SENP1, SMAD3, HDAC1, MAPK1, PIAS1, IPO4, PTPA, SIPA1L1, PRMT7, KLF5, ATF4, MORC2, JUN, EP300, FANCD2, SIAH2, TRIM13, KAT5, DEK, MLLT6, KAT2A, SIRT1, SPOP, CDK2, UBE2I, CCDC85B, ZNF638, SRF, CDK4, HDAC3, CARM1, FOXO1, GATA4
